Paper: PMC13608486
Gene lists read by software from the paper's tables and supplementary files (Rummagene). Names were converted to human gene symbols, whatever the organism studied; row order is not kept.

Column: v1.xml-Table_4-Locus
Genes (11): ABCA7, BIN1, CASS4, CLU, CR1, EYA4, FYN, IGF2BP3, MAPT, PPP2R2B, ZBTB20
